Paper: PMC8956604
Source: Rummagene, which extracts columns of genes from supplementary tables. Genes are given as human symbols even where the study used another organism, and not in the table's order.

Column: 41467_2022_29205_MOESM12_ESM.xlsx-Supplementary_Data_9-Alternate_ID
Caption: hyperactivity35,37. Single nucleotide polymorphisms that reduced expression of B3GNT2 have been associated with autoimmune diseases3**8**  Supplementary Data 8
Genes (411): RPL13A, TM9SF1, ATXN2L, ERLIN1, TRIM28, PDIA4, CALU, MTDH, RPL38, HADHA, ATAD3A, GSN, LOXL4, MSN, RPS4X, RPL31, CTSD, RPL19, ERP29, RPS14, CDSN, RPL21, TM9SF3, AIFM1, ZRANB2, AHNAK, STAU1, RRP12, RPL3, TUBB6, RPL23, SRSF3, G3BP1, SAMM50, MMS19, HNRNPU, S100A9, H1-10, PRKDC, UGGT1, RPL37A, S100A8, SQSTM1, HSD17B12, CASC3, HDGFL2, ELOC, SYNCRIP, RPL35, RPL35A, TUBB4B, FUBP3, ALDOA, EEF2, UBA52, ARPC4, SMN1, PSMA7, SDF4, PSMB4, ATM, RPS16, IFI16, LRP2, RPL12, PPFIBP1, ECPAS, RPS18, STRAP, CASP14, RPL10, PGK1, RPS7, DDX5, LAMB1, CPT1A, SLC25A22, SPTAN1, KRT6B, TELO2, SPARC, TECR, PDIA3, HNRNPM, TPM3, LIMA1, PCMT1, GALNT2, RARS1, SEC16A, PDIA6, RBM14, GCN1, ACSL3, HNRNPA1, FLG, FAM3C, RACK1, ARHGEF2, RPS28, YWHAZ, RPL13, HSPD1, NPM1, PTBP1, GBF1, GNAS, EIF4G1, RPS3A, SLC25A4, YBX1, LGALS7B, RPS13, MON2, ARPC2, SLC25A6, ANXA2, XPOT, CANX, POF1B, UQCRC2, CAPRIN1, HNRNPK, RPL15, EIF5B, LARP4, IPO4, HSPA5, MOV10, TRIM21, IPO9, DDX1, TBL2, CHCHD6, PSMB5, PBXIP1, ABCD1, MAGED2, SFXN3, ITGB3, SYNPO, PKM, HSPH1, TCP1, IMMT, EEF1A1, CAPZB, SLC25A13, CCT3, RPN1, RPLP0, DPM1, PSMD4, TUBB3, CALM2, ACTR3, PIP, TPI1, RNASE1, FKBP10, GAPDH, RPS27A, FAM3A, SLC25A10, PUF60, PCNA, PRRC2A, RHOT2, IL13RA2, RPL30, NAP1L1, HBB, TUBB, RPS6, PSMA6, PJA2, CPSF7, RPL7A, SEL1L, B3GNT2, TAGLN, TUBA1B, LYZ, TGM3, TPM2, LSM12, RPS23, PSMC4, LTF, RPL23A, PCBP1, EIF4A1, ILF3, TGM1, DDOST, GGCT, EIF3I, RPS5, CAPZA1, PSMD3, RPS20, OS9, MYO1D, ERP44, VIM, SLIRP, PSMA4, CD70, SBSN, HSP90AB1, PXN, MAP1B, TXN, TUBA1C, DHX9, NCCRP1, HBA1, RPS9, RPL26, SUMF2, SLC25A3, SPRR2E, RPL4, NUFIP2, KRT4, RAB1B, GEMIN4, RPS26, RPL10A, RPL17, DNAJA2, PRRC2C, HSPA8, RPL6, KPNB1, LRPPRC, RPL32, TFAM, ACTA2, ARF4, PSMB6, RCC2, XPO1, CCT2, ATP1A1, PRDX1, TMEM59, RPLP2, PRR4, DEFA3, P4HB, DNAJC3, HADHB, KTN1, ATXN2, PLOD1, RPS17, IPO7, RPS24, PSMA3, FBXO6, ATP5F1B, CTHRC1, LDHA, CNP, DSTN, CSRP1, RPS27, SSRP1, EIF3A, SUPT16H, RPL29, PSMA1, MAGT1, PARP1, STAU2, LAMC1, TNC, SLC25A1, ARPC1B, CLTC, SPRR1A, RPL5, TOR1AIP2, CAT, RPL7, MYL9, IPO13, SYNM, SERPINB12, RPS15A, PABPC1, KCTD5, CFL1, DNAJB11, PSMC1, HNRNPA2B1, RPL8, CNOT12, RPL18A, RPL18, DDX3X, DDX20, RPS2, CALML5, MAP4, SRP14, PPM1G, HNRNPF, RPS11, HSP90B1, LUC7L3, H1-4, TUBB2A, NTPCR, PPIB, MYO1C, PSMA5, SRSF1, CSPG4, SLC25A5, CKAP4, PUM1, HNRNPH1, HERC2, TTC13, RPL9, ENO1, PPIA, SERPINE2, PHGDH, RPS15, DNAJA1, RPL14, SRSF6, RRBP1, YBX3, NUCLEOLIN, KHDRBS1, TUFM, RCN1, ACTG1, RPL34, FABP5, ZC3HAV1, DNAJA3, TIMP3, YTHDF2, RPS12, JUP, EPRS1, RPS3, RPL27A, RPS19, SSR1, EMILIN1, SERBP1, CSE1L, RPL36A, HLA-A, COPA, GANAB, CALR, PSMC2, TRAFD1, PIGR, XRCC5, LMNA, FAU, RPL36, SRSF7, CHCHD3, RBMX, SERPINB3, PRDX2, SLC27A4, ERLIN2, TAF15, CPSF6, CCT7, LCN1, RPL28, P4HA2, UBAP2L, DDX17, CEP170, MMP14, RUVBL2, RPL22, PGAM5, UBTF, ABCF1, RPL24, LRP1, MYH11, RBM39, PURA, HYOU1, HUWE1, RPS8, MTCH2, ERLEC1, IPO5, RPL11, EMD, RCN2, ARG1, ATP2A2, S100A7, HSPB1, KPLCE

Column: 41467_2022_29205_MOESM6_ESM.xlsx-Supplementary_Data_2-Negative_Control_Name
Caption: as lipopolysaccharide response, extrinsic apoptosis signaling, NF-κB activation, JAK-STAT signaling, antigen presentation, and Wnt signaling10–14,**2**  Supplementary Data 2
Genes (265): RPS12, RPL19, MRPL36, RPS20, MRPL2, MRPS16, RPS5, RPS27L, POLR1A, RPL5, MRPL47, RPLP0, MRPL49, RPL22L1, MRPS18B, RPS19, RPL26L1, EIF4B, MRPL41, MRPL9, RPL15, RPS6KB2, MRPS34, POLR3D, EIF4EBP2, RPS4Y1, POLR3GL, POLR2K, RPL35, RPL10L, RPS6KA3, EIF3CL, RPS4Y2, EIF3C, MRPS33, RPS18, EIF2AK2, MRPL52, RPL13, RPL23A, POLR3G, MRPL20, RPS6KA5, RPL39, EIF4G2, GAPDH, RPSA, MRPL1, MRPS22, RPL17, MRPL34, RPS25, RPL3L, RPS6KA2, RPL11, EIF2B2, RPL4, EIF4H, RPS3A, MRPS23, RPL26, RPS15, MRPL11, RPL24, RPL14, RPL41, RPL38, EIF4ENIF1, EIF4E3, RPS14, RPL17-C18orf32, EIF1AD, MRPS25, MRPS5, POLR3A, MRPS18A, POLR2J2, RPS24, POLR2M, RPL3, RPL10A, POLR3B, MRPL57, EIF3K, MRPS6, RPL21, RPL29, EIF4G1, EIF5A, RPL12, RPS6, RPS16, MRPL40, EIF1AY, MRPL33, RPL7L1, RPL36, MRPS35, RPL34, MRPL54, POLR3E, EIF5AL1, RPL36AL, EIF3H, EIF2B1, MRPL43, EIF2AK4, POLR2C, POLR2A, EIF6, EIF3D, RPS17, POLR2I, MRPL27, EIF3J, RPL36A-HNRNPH2, MRPL10, EIF3M, EIF2A, KGD4, RPL22, MRPL4, EIF4EBP3, RPS27, MRPL28, EIF3A, RPS4X, RPS27A, EIF1, POLR2E, MRPL3, RPS6KL1, MRPS26, EIF2S1, RPS8, RPS11, EIF5A2, MRPL18, RPS15A, MRPL30, MRPL13, RPL10, POLR2D, RPL13A, MRPL15, EIF5B, RPL37A, MRPS30, RPL6, POLR2B, MRPL50, RPL27, RPL8, RPS19BP1, EIF2AK3, MRPS12, RPS21, MRPS21, RPL7, EIF3E, POLR2G, POLR2J3, EIF1B, MRPL37, MRPL44, RPS3, RPS9, RPS6KA4, RPS7, RPL7A, RPLP2, RPL39L, RPL28, EIF2B3, EIF3L, MRPS10, EIF4A3, RPS2, RPL35A, MRPS7, MRPL38, RPL23, RPS10, MRPL53, RPL37, POLR2J, EIF4A2, POLR3F, EIF4G3, RPS10-NUDT3, MRPL55, MRPL51, RPS6KA6, EIF4E1B, EIF2S2, RPL30, MRPS9, MRPL24, EIF1AX, MRPS11, POLR1C, EIF2B5, EIF3G, RPS26, ACTB, RPL31, MRPS15, MRPS27, MRPL42, EIF3I, MRPL14, RPS6KB1, POLR1E, MRPL17, POLR3H, POLR3K, EIF3F, RPL18A, RPLP1, RPS28, MRPS31, RPS13, MRPS28, RPS6KA1, MRPL22, RPL32, EIF2B4, EIF4A1, POLR2F, POLR2H, MRPS17, MRPL48, MRPS24, MRPL21, MRPS18C, EIF4EBP1, MRPL12, EIF4E2, RPS6KC1, MRPL35, MRPL32, EIF5, MRPS14, RPL9, EIF2AK1, MRPS2, RPS29, MRPL16, MRPL39, EIF2D, RPS23, MRPL46, POLRMT, EIF4E, RPL27A, MRPL45, MRPL23, POLR1D, POLR2L, POLR3C, EIF2S3, RPL18, POLR1B, EIF3B, MRPL19

Column: 41467_2022_29205_MOESM6_ESM.xlsx-Supplementary_Data_2-Candidate_Gene_Name
Caption: as lipopolysaccharide response, extrinsic apoptosis signaling, NF-κB activation, JAK-STAT signaling, antigen presentation, and Wnt signaling10–14,**2**  Supplementary Data 2
Genes (568): C20orf96, DCTN2, CEP41, CDC20, ARPP21, MEIS2, PLN, EFHC1, MDK, PIGO, TMX1, ZFP91, ANKRD52, VGLL2, MRPL53, NIPAL4, CIDEC, ZBTB10, URGCP-MRPS24, AP1B1, LDHB, HMMR, RABGGTA, SLC12A6, TRIM7, TPTE2, SUSD1, FCSK, ACTR2, FGF14, COL10A1, CHCHD10, ORAI3, OTOP3, STEAP2, NEK6, XRCC6, DDX43, TEAD4, PRKACB, HYPK, CIMAP1D, IQGAP2, CDC14A, SHD, JMJD7-PLA2G4B, RHCG, MYBL1, CHTOP, SRARP, P4HA3, XRN1, SEM1, COX10, MEFV, TDO2, CDH18, MPZL2, SLC9A1, NOL9, ZFX, ZNF766, TAF1A, DMAC2L, ZNF302, ESRRG, KCNQ2, NME1, ENO2, NUDT14, TIFA, RPL15, SAMD3, KRT31, ISLR, POLD3, DDIT4L, TMEM201, ZNF182, LRRFIP2, MBD3L2, ZNF560, LSMEM1, ACSL1, PPRC1, PTPDC1, TSTD3P, HRH2, ZNF81, SEPTIN9, GABRB3, GNGT1, DDHD2, TCF4, NBL1, DPM3, PCYOX1L, AP3M1, FNDC8, OVCH1, HBZ, SLC7A13, CHST13, SCP2D1, CST2, NFE2L2, SETDB2, C9orf50, TNIP2, PPDPFL, RPL6, PRICKLE1, KLK9, PITPNB, TSHR, RASA2, TMEM147, PIGZ, SRC, PPME1, SLC2A8, MPC1L, SFMBT2, AQP1, SKIC3, LMO7, TSSK6, LARP1B, KRAS, FSCN3, ADAMTS13, BPIFB3, CREM, PRDM2, TAPBPL, SUV39H1, RIIAD1, ABHD5, AFAP1L1, LMNA, TNIP3, WDR76, ISOC1, ANKRD45, CD36, RNF213, ZNF827, GPR87, NIFK, PRH1, CYB5R5, SLC25A23, HGD, R3HDM1, SPTBN1, IFNAR1, RRP1B, MLNR, MGAT5B, OR13C2, ESX1, ABHD8, CD164L2, CDC42BPB, NEDD4L, SPOCK3, APC, ADAMTS12, MZF1, LYVE1, ENHO, COMMD4, SPEG, FRAT2, NSMCE4A, PTK2, GPKOW, CEBPE, GATA2, IL1A, POP7, CD274, RIC8B, PSMF1, MAPRE2, SMIM13, INTS3, FANCA, VEPH1, POFUT3, TLE2, STAMBP, NME2, L3MBTL1, TRMT9B, EXOSC9, TMEM141, UHRF1, CARHSP1, H2BC3, CLEC2L, C16orf90, CCSER2, PRELID3A, LRATD1, TMEM125, GALK2, CDK10, LSM4, ZFP41, RBMXL2, RASD2, DSEL, PCDHA12, CREG2, YEATS4, C9orf40, CELA2B, PCDH11X, GUCY1A1, NBPF15, IL15RA, CA7, MCL1, SULT2B1, INA, SLC35F3, NCOA7, TLE3, DEFB127, SERPINB1, FAM153A, EIF2B3, ZNF728, CPN2, PCBP1, CCNC, PDE1A, KCNH6, RABEPK, GSTO2, P2RX5, SHROOM3, TIMM29, FURIN, HAUS4, MPP2, AMER3, LSP1, PPP1R18, C1orf146, DCP1A, TERF2IP, CGREF1, ZNF267, MCU, CST4, ME2, PPOX, CCNQ, ARID3C, PITX1, PIANP, GPX6, KRABD3, ARMCX5, PPP1R8, ANGPTL7, FSD1, PNLIPRP1, ZNF653, BSG, TMEM170B, SH3TC1, RHOH, CIART, RFNG, C8orf76, WRAP53, NXT2, BCL2A1, MAGEB17, CLDN14, MINPP1, IRF5, GNAL, GHR, C1orf87, CSMD2, SBSN, MACROD1, STRN3, INO80, PRKAG1, ATP2C1, TLCD4, ARL6IP5, MAPK11, POLR3GL, MAP4K4, EFHD1, CYB5D2, CLDN17, TNS3, FUOM, ZNF576, GNG13, DUT, OTX1, CAPNS2, PCDHGA1, CCDC66, PLEKHG5, CPLX3, RPS27A, OR5AN1, DNAJB1, HOXB6, DAAM2, CDK2AP2, TIGAR, PHF11, TNPO2, KRTAP20-2, RALGDS, DCN, YY1AP1, ARNT, ZNF14, CD3G, CORO2B, ZNF471, LMX1B, COL25A1, PHAF1, KRTAP5-6, TMEM25, RXRA, TGFBR2, OGG1, JCAD, FUT6, AKAP19, MAP3K7CL, SMARCAD1, PTTG1IP, CLIP3, LYG2, LIFR, IPO7, ACACA, MXI1, DAB2IP, RCAN2, CTBP1, B3GAT1, MACROD2, KRT17, UBASH3A, RXYLT1, ARHGEF10L, MYL9, COL4A3, TRIM39, CHID1, HMGB2, PDE4C, BTC, RASSF3, PROCA1, PQBP1, SLC4A2, DKK2, PRDX6, VPS9D1, RPLP1, SYAP1, RINT1, KRT14, PLEKHM3, SELENON, ZNF486, OLAH, CARD10, CDKN1A, SEMA3E, AQP8, ENPP3, ECHDC1, APLP2, PLCD1, CHRNA9, EIF4G3, OR51L1, POC1B, GPR119, TMEM164, WARS2, IFI27L2, SATB1, EMX2, C2orf76, MFSD6, CDKN2A, NUDT18, JUNB, KLK14, CDK19, SIRAL2, CLDN8, PGM2L1, OR4C12, RADX, RBBP8, BMX, GPRASP2, PWP1, RXRG, SCRN1, CD200R1L, GOLM1, LRRC69, IL18RAP, COX14, LMBRD2, TMEM92, FLCN, ACOT6, PRDX1, ZNF497, GRIP1, ITLN1, SFTPC, TSPAN5, CDYL, UBE2J1, FXYD3, STK40, DNPEP, CIDEB, MKNK2, CRB3, RAB43, PCP4, CAB39L, MOCS1, CSTF1, KRTAP20-3, PAM16, AMER1, PLEKHG7, NSG1, BCOR, COL20A1, TERT, IFNA7, C8orf33, TMEM53, RPN2, FLVCR2, ZMYM4, CD14, PSMG3, MSS51, PDK2, HHATL, C1R, BCAR1, ZC3H6, PLEKHG2, RNLS, VPS37A, RLIG1, FBXL12, PCSK9, PEG3, PDIA3, C2orf15, CIMAP1A, ANKEF1, CFAP119, SHE, PTPMT1, ASPNAT, KCNF1, POU3F1, GABRR1, CCR4, CALM1, RBPMS2, MAGEA4, IARS2, RAD51AP2, ARHGAP27, CHRNA10, SDC2, MANEA, NFATC1, BMP5, TMPRSS5, HOOK1, SSX7, MRPL15, EFNA1, UBA5, MBD3L3, GGN, HES1, PTGR1, UGT1A9, ARRDC5, ASXL3, MBLAC1, ANGEL2, MCAM, ZNF30, ACP6, ATP2A2, DPF1, RNF186, FLOT2, TREH, FAM222A, SETD4, TULP2, CATSPERG, SGCB, RPA1, KHNYN, SERF2, DUSP29, RNF146, ANKAR, B3GNT2, TMEM223, MEN1, EN1, SAMD1, FASTKD2, BTAF1, RIMKLB, VCPIP1, PITRM1, YTHDF3, INTS10, RBM24, OXR1, OLFM1, ZNF710, ATG3, RABGAP1L, P2RX6, FAHD2B, ABCC8, LINGO4, RPUSD4, SOCS2, ARFGEF1, KLHL2, KLRC1, ARHGAP28, PBX3, GABARAP, PDCL2, HRNR, GABBR1, RFC2, ARK2C

Column: 41467_2022_29205_MOESM10_ESM.xlsx-CD274-Isoform
Caption: vitro relative to other B3GNT enzymes and is therefore considered the main poly-N-acetyllactosamine (poly-LacNAc) synthase35,3**6**  Supplementary Data 6
Genes (28): FDCSP, UBE2H, PXYLP1, USP32, NGFR, SPP1, POLR1E, F2R, SNX6, TMX4, LRRC45, MICAL3, FTH1, MGAM2, ANGPTL2, CSGALNACT1, RIMOC1, MAP3K14, CD274, ANXA6, EPHA2, PMEPA1, RCAN1, FN1, L1CAM, ALKBH8, MGLL, PMP22

Column: 41467_2022_29205_MOESM10_ESM.xlsx-MCL1-Isoform
Caption: vitro relative to other B3GNT enzymes and is therefore considered the main poly-N-acetyllactosamine (poly-LacNAc) synthase35,3**6**  Supplementary Data 6
Genes (330): CCDC88A, SCAND1, ITGB4, SPTBN2, EPB41L1, IDH3A, PKM, RPLP0, HLA-DQB1, SLC7A1, LGALS3BP, ARNT2, GPR153, CTNNAL1, HTRA1, ARHGAP23, UBE2G1, NAA15, PTEN, VGF, COL6A2, PITPNC1, KIRREL1, VAT1L, FIP1L1, SLC2A1, SELENON, RIPK4, PABPC1, ITGB3, PTGFRN, FOXM1, LYSMD3, AMIGO2, TSPAN13, NUCLEOLIN, SYNPO, LY6E, ACTN1, PSMD2, SEZ6L2, MPRIP, ADAMTS12, FCRLA, AREG, PCSK1, HLA-A, EPHA2, CNTNAP1, TP53BP1, MCL1, KRT81, MIMS2, CTNNA1, LTO1, FTH1, ARHGEF2, HDAC1, EPHA3, MET, UBE2R2, CAV1, ANXA6, CHD9, TFAP2B, SLC24A3, SPRY4, RPS3, HNRNPD, CEMIP2, AMACR, EEF2, TAF1D, RAMP1, ADAM9, TRPV4, KIAA0040, S100A10, HMCN1, PXYLP1, PSAT1, TGFA, CCN2, ACY1, SLC7A5, TUFT1, TASOR2, CEP170, SAP18, WASHC4, FOSL2, APRT, ZFR, RPL3, AHNAK, TSLIG3A, IGSF8, DEGS1, MALT1, FKBP10, PITRM1, NDUFS4, MYH9, PRKCSH, PMP22, BCAR1, PNN, NR4A2, CAPZA1, DBNDD1, BSG, CHPF, COL18A1, NRAS, ST6GAL1, PMEPA1, PLD3, NCAPG, PEA15, SLC1A4, NPM1, RBM25, L1CAM, HNRNPA2B1, ATOX1, LTBP4, POLR1E, TFRC, GAA, PTPRU, S100A1, TCN1, BTBD3, CAVIN1, EEF1G, MARCKSL1, WNK4, TUBB, PTPRF, DHCR24, THBS1, MYOF, CD74, CAPN2, NES, GALNT2, NIBAN1, MIA, BCLAF1, IRS2, SPARC, ACACA, TIMM44, HNRNPA3, HLA-DRB1, UBE2H, CXCL8, ABHD17C, AMOTL2, AJUBA, IQGAP1, ANXA2, SLC26A2, RPL10A, GSK3B, ABCA2, CSGALNACT1, SOD3, SRSF11, SCARB1, ID1, MELTF, SRSF2, MEIS2, PRDX2, BPTF, NT5C2, CLASRP, HLA-B, TMF1, EEF1A2, TGM2, TLR4, NUFIP2, FABP6, RPL10, PHF20, KRT80, DNAJC13, F2R, LMNA, TXNRD1, SH3PXD2A, HLA-C, CEMIP, CTHRC1, TRIM58, B3GNT7, INHBA, PPP1R14B, HLA-DRA, ACSL3, ZNF608, NUP188, TXN, PRAF2, MED1, UGGT2, PAPSS2, SYTL5, APPBP2, TNFAIP2, SDC2, COMMD2, SOX10, COL12A1, EYA1, KTN1, ARHGAP29, COL9A3, SLC25A6, CNN3, RBM3, HIF1A, NIPBL, ANKH, ATG101, PDAP1, CUX1, SCARA5, ANO6, ETFA, PDE3A, SLC25A23, SPANXB1, SFRP1, TRIM14, FUS, PLPP4, HLA-DRB4, ROCK2, GNAS, AXL, ICAM1, PA2G4, MBNL1, YWHAZ, FDCSP, ANXA1, LRPAP1, FLNB, DENR, ADGRL1, ANXA5, TFPI2, SRRM2, NEK2, HSP90AA1, HAPLN1, QSOX1, DHX9, ANP32B, TIMP1, TAF2, MAP3K14, IGFBP3, PPP1R10, GRN, RPS5, P3H4, MID1, SERPINA3, S100A13, MACF1, BCL9L, HSPA8, ABHD2, CPA4, MEGF8, PYGB, CYBA, CST3, RPLP1, HNRNPL, ISG20, EIF2B1, SAV1, COPS6, MSN, TESC, ANP32A, ACTB, CSPG4, PNPLA2, LAMA4, PSMD12, CRY1, NR4A1, PARVA, TPM1, PDE1C, BAG2, FAM234A, TSC22D1, CHML, TUBB4B, EMP1, FTL, IGFBP6, VAMP5, RPS14, CDK6, NSD1, SMC4, COPS3, DCTD, WIPI1, MDK, DNAJC7, LASP1, PLOD3, CSRP1, PSAP, IL7R, NGFR, PSKH1, TNS3, PTMA, LTBP3, HLA-DPA1

Column: 41467_2022_29205_MOESM10_ESM.xlsx-B3GNT2-Isoform
Caption: vitro relative to other B3GNT enzymes and is therefore considered the main poly-N-acetyllactosamine (poly-LacNAc) synthase35,3**6**  Supplementary Data 6
Genes (184): WNT9A, DNAJC3, CAPN1, AEN, TBL1X, MAP1B, IFRD1, CRIM1, TTC17, GPNMB, RPL18A, INSIG1, MMP15, NREP, HLA-DOA, UAP1L1, TFE3, FTH1, PXN, HHEX, GSR, HLA-DRB1, ADGRL2, ITGA1, CSGALNACT1, DPY19L1, UBAP1, SDC2, MPI, CXCL8, CDH2, AJUBA, SLC7A5, LMNA, FERMT1, OAF, SPRY2, VGF, SPATS2L, ARHGEF4, PKM, SLC7A11, GLI3, SND1, CCDC88A, CALR, TXNL4B, ALDOA, HLA-DRA, ZNF629, GJB1, EXT1, NCOA7, SOX11, ATP6V1E1, ALDH1A3, TGM2, MCF2L, CANX, TAF1D, PDIA6, COTL1, EDEM1, SEC61A1, FLRT3, ARID4B, DNAJC7, SURF4, SHC1, CLASRP, TADA3, ATOX1, SPRY4, KRT81, RPN1, SELENOI, WNK4, CHRDL1, RBM5, PLXNB2, ARHGAP23, RGS16, TPP1, DUSP10, ENO2, MGAM2, ANK3, TBC1D14, NRP2, LIF, C3, TNC, GALNT2, ZNF608, ITM2B, IL24, NGFR, THBS1, EGR1, MEIS2, FBXO27, ASAH1, HSPA5, FGFR1, NR1D1, SLITRK6, FYN, LOXL3, SERPINA3, F2R, CHST11, SLC16A3, FKBP1A, ATP6V0A4, G6PD, LRRC59, PLK2, H1-2, ST3GAL4, CD63, CITED1, KRT18, AXL, APP, ZFR, FTL, CNN2, HS1BP3, SMAD3, KANK1, MLEC, COL5A2, TKT, FN1, EPHA2, FAM222A, MANF, CREB3L2, MDK, B3GNT2, NNMT, AFAP1L2, PMEPA1, USP12, TFRC, EMP1, APOBEC3G, TXNRD1, PLIN2, MMP14, P4HB, ANXA1, SOD3, PDIA4, DUSP4, MGST1, NEFL, PCDH1, HLA-DMA, ARHGEF2, SCD, FOSL2, PXYLP1, NEU1, HAPLN1, RPL37A, TGFA, MARCKSL1, SLC37A2, PRSS23, SQSTM1, ADAM19, SAT2, NUP88, PHLDA1, NIBAN1, NCAPD2, ITPR3, MGAT4B, TGFBI, KYNU, ATP6V0B, FDCSP, RHOQ
